Gene lists read by software from the paper's tables and supplementary files (Rummagene). Names were converted to human gene symbols, whatever the organism studied; row order is not kept.

Genes (12): AMELY, DDX3Y, EIF1AY, KDM5D, NLGN4Y, RPS4Y1, SRY, TBL1Y, TMSB4Y, USP9Y, UTY, ZFY
Column: nihms845426.nxml--Unnamed_0; NIHMS845426-supplement-1.docx-0-Assay; NIHMS845426-supplement-1.docx-1-Assay
Caption: spanning the Y chromosome were completed for 678 TGCT cases and 774 cancer-free controls (**Table 1**)  Chromosome Y qPCR mean assay target to reference (T/R) ratiosAssaySRYRPS4Y1ZFYAMELYTBL1YPRKYUSP9YDDX3YUTYTMSB4YNLGN4YCYorf15ACYorf15BKDM5DEIF1AYCombined Mean

Paper: PMC5444985
